Paper: PMC9240952
Source: Rummagene, which extracts columns of genes from supplementary tables. Genes are given as human symbols even where the study used another organism, and not in the table's order.

Column: main.nxml--Gene_name
Caption: types, including breast invasive carcinoma (1.1%–6.5%), bladder urothelial carcinoma (2.4%–10.0%), and lung adenocarcinoma (0.4%–7.4%) (**Table 3**)  The Cancer Genome Atlas consortium data on the incidence of genetic alterations of DEGs in HIV-associated kidney cancer based on cancer typenCAMK2ASTC2FAM153CPCOL23A1DPYSL3PCDHB1PCDHGC4SH3PXD2BSPARC
Genes (22): NPTX2, SIM2, HOXB13, TMEM207, SLC7A13, GP2, TMEM213, AQP2, PRND, UNCX, CLCNKA, KISS1R, IGLON5, CKM, G6PC1, CA9, UMOD, FXYD4, MUC15, CRIPTO, MAB21L4, SLC12A1

Column: main.nxml--Gene_symbol
Genes (8): COL23A1, PCDHB1, DPYSL3, SH3PXD2B, CAMK2A, SPARC, PCDHGC4, STC2
